Paper: PMC2939298
Gene lists read by software from the paper's tables and supplementary files (Rummagene). Names were converted to human gene symbols, whatever the organism studied; row order is not kept.

Column: v1.xml-Table_1-Gene_Model
Genes (20): AKR1C2, AKR1C3, CYP17A1, FDFT1, HMGCR, HMGCS1, HSD17B3, HSD3B2, LDLR, MVD, MVK, OLR1, PMVK, RDH5, SCARF1, SQLE, SRD5A1, SRD5A2, SRD5A3, STAR
